Paper: PMC10582671
Source: Rummagene, which extracts columns of genes from supplementary tables. Genes are given as human symbols even where the study used another organism, and not in the table's order.

Column: CTS-16-1957-s002.docx-2-Name
Caption: Union Hospital, Tongji Medical College, Huazhong University of Science and Technology, Wuhan, China (Tables **S2**)  Table S1‐S4  Click here for additional data file
Genes (8): ALOX5AP GAPDH GPX4 GSS OTUB1 SAT1 SLC7A11 TXNDC12
